Paper: PMC8047474
Gene lists read by software from the paper's tables and supplementary files (Rummagene). Names were converted to human gene symbols, whatever the organism studied; row order is not kept.

Column: fgene-12-654925.nxml--Gene
Caption: identify alternative therapeutic approaches. The genes currently implicated in human SND are summarized in **Table 1**  Proteins implicated in human SNDCASQ2RYR2KCNJ5GNB2/GNB5SLC8A1SCN5AHCN4ANK2MYH6LMNACACNA1DSHOX2
Genes (11): ANK2, CACNA1D, CASQ2, HCN4, KCNJ5, LMNA, MYH6, RYR2, SCN5A, SHOX2, SLC8A1
